Gene lists read by software from the paper's tables and supplementary files (Rummagene). Names were converted to human gene symbols, whatever the organism studied; row order is not kept.

Genes (6): ALPL, ANKH, BMP2, DKK1, GAPDH, VEGFA
Column: main.nxml--Gene
Caption: (Qiagen, CA). The quality and concentration of RNA were detected by a spectrophotometer (NanoDrop **2**)  Primers Used in the PCR (Rat)ALPLBMP2Col1Runx2BGPANKHVEGFDKK1GAPDHrno-miR-17-5pU6

Paper: PMC6859287
